Source: Rummagene, which extracts columns of genes from supplementary tables. Genes are given as human symbols even where the study used another organism, and not in the table's order.

Genes (5): CD81, CTNNBL1, GPX4, IGF1, SLC39A8
Column: fmicb-16-1590400.nxml-TABLE_3-Gene

Paper: PMC12202629
